Paper: PMC6547626
Source: Rummagene, which extracts columns of genes from supplementary tables. Genes are given as human symbols even where the study used another organism, and not in the table's order.

Column: MOL2-13-1342-s016.xlsx-Sheet1-Unnamed_1
Caption: lncRNA‐mRNA pairs in IDC compared to DCIS representing three lncRNA and 10 mRNA (Tables **[Link]**)  Table S9. Complete list of dysregulated mRNA co‐expressed with dysregulated lncRNAs supported by split reads in DCIS vs. apparent normal with Pearson correlation coefficient (PCC) ≥ 0.9  Click here for additional data file
Genes (26): AGTR1 AKR1D1 APOD ATOH8 C2CD4A CCDC8 CCL28 CHGB CITED1 COLGALT2 CYP2A6 EDIL3 FRZB GALNT7 GSTA1 INAVA KRT86 NRG1 NRG2 NUSAP1 OVCH2 PI16 SH3D19 SOX11 TP53AIP1 UGT2B28

Column: MOL2-13-1342-s017.xlsx-Sheet1-Unnamed_1
Caption: lncRNA‐mRNA pairs in IDC compared to DCIS representing three lncRNA and 10 mRNA (Tables **[Link]**)  Table S10. Complete list of dysregulated mRNA co‐expressed with dysregulated lncRNAs supported by split reads in IDC vs. DCIS with Pearson correlation coefficient (PCC) ≥ 0.9  Click here for additional data file
Genes (7): CABCOCO1 CHRM2 CYP2A6 CYP4F22 MYBPC1 PEG10 SLC1A1

Column: MOL2-13-1342-s015.xlsx-Sheet1-Unnamed_1
Caption: lncRNA‐mRNA pairs in IDC compared to DCIS representing three lncRNA and 10 mRNA (Tables **[Link]**)  Table S8. Complete list of dysregulated mRNA co‐expressed with dysregulated lncRNAs supported by split reads in IDC vs. apparent normal with Pearson correlation coefficient (PCC) ≥ 0.9  Click here for additional data file
Genes (230): ABCA13 ABCA4 ABCA8 ABCB11 ADCY10 ADGRD2 ADH1A ADH1C AGMO AKAP3 AKNAD1 AKR1C2 AKR1C3 ALOXE3 ANKRD29 ANKRD31 APOB ARFGEF3 ASXL3 ATOH8 BCHE BMPER BTNL9 C10orf90 C1QTNF9 CA11 CA4 CA6 CACNA1S CADPS CALCR CALML3 CAMK2B CAPN11 CBX2 CCDC152 CCN4 CD209 CDH17 CDH4 CDK12 CERS3 CFAP74 CFD CHPT1 CLCA4 CLCN1 CLDN11 CLDN19 CMTM5 CNGB1 CNNM1 COL10A1 COL12A1 COL6A5 COL8A1 CPB1 CSMD3 CUZD1 CXCL12 CYP2A6 CYYR1 DCHS2 DGKB DMRT3 DNAH17 DRD2 DRICH1 DSC1 ECRG4 ECSCR EGFR EMILIN3 ENTREP1 EPB42 EPOP EPS8L3 ERBB2 EYA1 FAM135B FAM186A FGF2 FLG2 FN1 FREM3 FRMD1 GALNT7 GCK GGTA1 GLRA3 GNG11 GRIA4 GRIN2B GRIN3A GRM5 GYS2 HEPN1 HIF3A HSPB6 IGFBP6 IL33 INHBA KANK3 KCNH7 KCNIP1 KCNK3 KCNMB2 KIAA0319 KL KLK7 KY LALBA LAMA3 LAMB4 LHFPL6 LOXHD1 LRP1B LRRC15 LRRC66 LRRC7 LRTM3 LVRN MAP1LC3C MASP1 MAST1 MED12L MEOX2 MEX3A MFAP4 MICAL2 MLXIPL MME MMP11 MPP4 MROH2A MROH2B MT-ND5 MUC22 MUC3A MUC4 MUC5AC MYBPC1 MYO16 MYO18B MYO1A MYO7B MYOCD MYOM1 MYOM2 MYT1L NDRG2 NEB NEUROG2 NLRP9 NR2F1 NUP210L OTOF OTOG OVCH1 OVCH2 OXTR PALM3 PAMR1 PCDH15 PDE6A PDGFD PEAR1 PGM5 PIWIL3 PKD1L3 PKD2L1 PLCZ1 PLP1 PLPPR1 PON3 POU3F3 PPFIA2 PPP1R3A PRX PTN PTPRN PTPRZ1 PXDNL RAMP2 RASGEF1C RHOJ RNASE1 ROBO3 ROPN1 ROS1 RP1L1 RPTN RUNDC3B S100A7 SCARA5 SCN10A SCN5A SCN9A SEL1L2 SELENOP SKIL SLC28A2 SLC39A12 SLC7A14 SLC7A3 SLC7A5 SLCO1A2 SLIT1 SMC4 SNAP91 SOX11 SPHKAP SPTA1 SQLE SSTR1 SSUH2 STAB2 TAOK1 TK1 TLL2 TMC2 TRIM9 TRPM1 TSKS TTLL8 UNC80 UPK3A VEGFA XIRP2 ZP2

Column: MOL2-13-1342-s014.xlsx-Sheet1-Unnamed_1
Caption: lncRNA‐mRNA pairs in IDC compared to DCIS representing three lncRNA and 10 mRNA (Tables **[Link]**)  Table S7. Complete list of dysregulated mRNA co‐expressed with dysregulated lncRNAs supported by split reads in IDC vs. paired normal with Pearson correlation coefficient (PCC) ≥ 0.9  Click here for additional data file
Genes (975): A2ML1 AADACL2 AASS ABCA10 ABCA12 ABCA6 ABCA8 ABCA9 ABCC11 ABCC2 ABHD11 ABRACL ACACA ACACB ACADS ACKR1 ACVR1C ADAM33 ADAM8 ADAMTS18 ADAMTS5 ADAMTS9 ADAMTSL2 ADAMTSL4 ADCY4 ADGRA2 ADGRD2 ADGRG1 ADH1B ADH1C ADM2 ADRA1A ADRB2 AGR2 AGR3 AKAP12 AKR1B15 AKR1C1 AKR1C2 AKR1C3 ALB ALCAM ALDH1A1 ALDOC ALKAL2 ALX4 AMOTL2 AMY2B ANK2 ANKRD22 ANKRD29 ANKRD30A ANLN ANO3 ANXA1 AOC1 AOC3 APCDD1 APLP1 APOB APOBEC3B APOLD1 AQP1 AQP7 ARFGEF3 ARHGAP20 ARHGAP6 ARHGEF28 ARNT2 ARSG ART4 ASPM ASPN ASXL3 ATAD2 ATAD5 ATF5 ATOH8 ATP6AP1 ATP6V0B AURKA B3GALT1 B4GALNT2 B4GALT1 BACC1 BAG3 BCAN BCHE BCL9 BEST1 BEX1 BGN BICDL1 BMAL2 BMP2 BMP5 BMP7 BNC1 BOC BTNL9 BUB1 C10orf90 C14orf180 C17orf107 C1QTNF3 C1QTNF6 C2orf72 C3orf80 C4A C4B C5orf46 C6orf132 CA12 CA4 CACHD1 CACNA1G CACNG4 CANT1 CAPN11 CAPN13 CAPS CASP14 CASQ2 CAV1 CAV2 CAVIN1 CBX2 CBX7 CCBE1 CCDC167 CCDC3 CCDC8 CCL22 CCL28 CCL3L3 CCL5 CCM2L CCN4 CCNB1 CCNB2 CCND1 CCNE1 CCR4 CCT6A CD177 CD2 CD209 CD24 CD300LG CD36 CD48 CD5 CD6 CD8A CDCA8 CDCP1 CDH1 CDH11 CDK12 CDK5R1 CDKN1C CDKN2A CDKN3 CDO1 CDR2L CEACAM6 CELSR3 CENPA CENPE CENPF CENPL CEP126 CERS6 CES1 CFB CFD CHI3L2 CHML CHPF CHPT1 CHST1 CHST9 CIB1 CIDEA CIDEC CILP2 CISD3 CIT CKAP2 CKAP4 CLCA4 CLDN10 CLDN11 CLDN3 CLDN5 CLEC5A CLEC7A CLGN CLIC3 CLIC6 CLNS1A CLPSL1 CLPSL2 CMPK2 CMTM4 CNN1 CNNM1 CNTNAP3B COL10A1 COL11A1 COL12A1 COL17A1 COL2A1 COL6A6 COL8A1 COMP CORO2A CORO2B COTL1 COX6C CP CPA4 CPD CPE CPED1 CRABP2 CREB3L4 CREB5 CRIM1 CRYAB CSRNP3 CST1 CST2 CST6 CTTNBP2 CTXN1 CXCL10 CXCL11 CXCL12 CXCL13 CXCL6 CXCL8 CXCR4 CYB561 CYB5A CYP1B1 CYP2A6 CYP4Z1 CYRIB CYYR1 DBN1 DBNDD1 DCAF13 DCLK1 DEGS2 DENND2A DGAT2 DHCR24 DHRS11 DHRS2 DIAPH3 DIO1 DIPK2B DLGAP5 DLK1 DMD DMKN DNAAF3 DNAH14 DNAJA4 DNAJB1 DNAJC12 DNAJC22 DOP1B DPEP1 DPP3 DPT DST DTX3L DUSP6 EBF1 EBF2 ECRG4 ECSCR ECT2 EDIL3 EDN3 EEF1A2 EFHD1 EFR3B EGF EGFR EGLN3 ELF5 EME1 ENAH ENAM ENC1 ENPP1 ENPP2 ENTPD7 ENY2 EPHA2 EPHB2 EPN3 EPOP ERBB2 EREG ERO1A ESM1 ESRP1 ESRP2 ETV7 EVL EXO1 EZH2 EZR F10 F11R FABP4 FADS2 FAM110A FAM124B FAM13C FAM184A FAP FAT2 FAT4 FAXDC2 FBLN5 FGD3 FGF2 FGF7 FGFR4 FHL1 FLAD1 FLT4 FMO2 FN1 FOSB FOXM1 FOXP2 FPR3 FREM1 FSIP1 FTH1 FUT2 FUT3 FZD6 GABRP GALNT10 GALNT7 GAPT GBP5 GDF10 GEN1 GGCT GGT1 GJB2 GJC2 GLA GLYATL1 GLYATL2 GNG11 GOLM1 GP2 GPAM GPC3 GPIHBP1 GPM6B GPR137B GPR160 GPRASP1 GPRIN1 GPRIN3 GPX3 GRB7 GREB1L GRIA2 GRIA4 GRIN2B GSDMC GTSE1 GUK1 GULP1 GZMB H2AX H2BC14 H2BC18 H3C12 H4C9 HAPLN1 HDGF HEPACAM2 HEPN1 HES2 HES6 HFM1 HGD HIC1 HID1 HIF1A HIF3A HILPDA HLA-DMB HLA-DRA HMGA1 HMGB3 HMGCS1 HOXA5 HS3ST4 HSPA12B HSPA5 HSPA6 HSPB1 HSPB6 IBSP ICOS IDH2 IDO1 IFI27 IFI44 IFI6 IFIH1 IFIT3 IGFBP6 IGSF3 IGSF9 IKZF3 IL18 IL2RB IL32 IL33 IL4I1 INAVA INHBA INTS7 IQGAP3 IRX1 ISG15 ITGA7 ITGA9 ITGAX ITGB6 ITM2A ITPRIPL1 IYD JAM2 JCHAIN JPT1 KANK1 KCNA1 KCNE4 KCNIP2 KCNJ15 KCNJ16 KCNK1 KCNK3 KCNMB1 KCTD21 KDM5B KIF11 KIF15 KIF18A KIF20A KIF23 KIF26B KIF2C KIF4A KIFC1 KIT KL KLF15 KLF4 KMO KNDC1 KNL1 KPNA2 KREMEN2 KRT14 KRT5 KRT7 KRT80 KRTAP5-2 KY KYNU L3MBTL4 LALBA LAMA1 LAMA2 LAMA3 LAMC3 LAMP3 LAMP5 LAMTOR2 LANCL2 LARP6 LASP1 LBP LCP1 LDB2 LGALS9 LGI4 LGR6 LHFPL5 LHFPL6 LIFR LIPE LLGL2 LMOD1 LONRF3 LOXL1 LPL LRFN5 LRG1 LRP1B LRP4 LRRC15 LRRC59 LRRN4CL LSR LVRN LY86 LYVE1 LYZ MAB21L1 MAB21L4 MAL2 MAMDC2 MAP1LC3C MAP3K9 MAPK8IP2 MARCKSL1 MARVELD2 MBOAT2 MBOAT7 MDK MED1 MED12L MEDAG MEIOC MEIS2 MEOX1 MEOX2 MEX3A MFAP4 MFSD2A MGAM2 MGAT3 MICAL2 MIEN1 MKI67 MKX MLPH MLXIPL MME MMP1 MMP11 MMP13 MMP15 MMP3 MMP9 MMRN1 MMRN2 MPPED2 MRGPRF MS4A1 MSR1 MSRB1 MTHFD2 MTURN MUC1 MUC5B MX1 MYBL2 MYBPC1 MYCT1 MYD88 MYEOV MYLK MYO10 MYO1D MYO5B MYOC MYOM1 MYORG MYZAP NACC1 NANOS1 NAP1L2 NAT1 NAXE NCCRP1 NDN NDP NDRG2 NDUFC2 NECTIN2 NEK10 NEURL3 NFE2L3 NFIB NFKBIE NHERF1 NKD1 NKX3-1 NLGN1 NLGN4X NLRC5 NPAS3 NPR1 NPTX2 NPY5R NQO1 NR2F1 NR3C2 NRK NRN1 NRXN1 NTRK2 NTRK3 NUP210 NXPH4 OAS1 OASL OCIAD2 OGN OLA1 OLFML2A OLR1 OPN3 OVCH2 OXTR P2RY10 P2RY2 P4HB PAK1 PAK3 PALMD PAMR1 PAPSS2 PAQR4 PARP1 PARP14 PARP9 PAX9 PCDH17 PCDH9 PCOLCE2 PCSK1N PDGFD PDGFRA PDIA4 PDK4 PEAR1 PEG10 PGAP3 PGAP4 PGK1 PGM2L1 PGM5 PHEX PID1 PIK3C2G PIP4K2C PITX1 PKHD1L1 PKIB PKM PKMYT1 PLA2G2D PLA2G4A PLA2R1 PLAAT3 PLAC9 PLAGL1 PLAUR PLEKHF1 PLEKHF2 PLEKHG4 PLEKHH2 PLK1 PLP1 PLPP3 PLPPR1 PLSCR4 PLXNB3 PNMT PNPLA3 POC1A POLDIP2 POLE2 POP4 POTEE POTEF POU3F3 PPARGC1A PPP1R14A PPP1R14C PPP1R1A PPP2R2C PREX2 PRLR PRR11 PRR15L PRRG3 PRX PSD4 PSMB3 PSMD11 PSMD3 PSPH PTGDS PTH1R PTK6 PTK7 PTPRC PTPRF PTPRQ PTPRZ1 PTTG1 PTX3 PXDN PYCARD QPRT RAB11FIP1 RAB11FIP4 RAB3D RADIL RAI14 RAMP1 RAPGEF3 RARRES1 RASD2 RASL11B RASSF10 RASSF9 RBP4 RBP7 RCAN1 RDH5 RECQL4 RELN RET RGMA RGS6 RHOH RHOJ RHPN1 RND1 ROBO3 ROPN1 ROPN1B RRM2 RSAD2 RSPO1 RSPO3 RTL1 RUNX1 RUNX1T1 S100A14 S100A2 S100A7 S100A8 S100A9 S100B S100P S1PR1 SACK1D SACK1H SAMD11 SAMD12 SAMD5 SBK1 SBSPON SCARA5 SCIN SCN2A SCN2B SCN3B SCN4B SCN7A SCN9A SCUBE3 SDC1 SDR16C5 SEC16A SELL SEMA4B SERHL2 SERINC2 SERPINA1 SERPINA3 SERPINB5 SEZ6L2 SFRP1 SGCE SGO2 SH2D1A SH3TC2 SHCBP1 SIAH2 SIDT1 SIM2 SIX2 SIX4 SLAMF8 SLC12A8 SLC15A3 SLC16A3 SLC16A6 SLC1A1 SLC1A4 SLC24A2 SLC25A27 SLC26A4 SLC26A5 SLC27A2 SLC2A10 SLC2A4 SLC2A6 SLC35B1 SLC35F2 SLC37A1 SLC38A1 SLC39A11 SLC39A6 SLC44A4 SLC5A6 SLC60A1 SLC7A14 SLC7A5 SLCO1A2 SMC4 SMPDL3B SMS SMYD3 SNORC SNTG2 SOD3 SORBS1 SORD SOSTDC1 SOX10 SOX11 SOX5 SP6 SPAG5 SPARC SPARCL1 SPATA17 SPHKAP SPOCK2 SPP1 SPRY1 SPRY2 SPTSSA SQLE SRCIN1 SRD5A3 SRMS SRPK1 SRPX ST14 ST6GAL1 ST6GAL2 STAB2 STARD3 STARD9 STAT1 STIL STMN1 SULF2 SV2B SYCP2 SYN2 SYNDIG1 SYNE3 SYNGR2 SYNM SYT13 SYT7 TACC3 TAGLN2 TAL1 TAP1 TAPBP TBC1D30 TBX18 TCEAL1 TCEAL5 TDO2 TDRD1 TFAP2B TFEC TFPI TFRC TGFBI TGM2 THY1 TIAM1 TIE1 TJP3 TK1 TLCD1 TLR8 TMEM100 TMEM132A TMEM213 TMEM220 TMEM268 TMEM45A TMEM47 TMEM63B TMEM63C TMEM86A TMPRSS3 TMPRSS4 TMSB10 TNC TNFAIP3 TNNT1 TNNT3 TNS1 TNXB TOX3 TPX2 TRABD2B TRAF4 TRHDE TRIB3 TRIM14 TRIM59 TRIM9 TRMT9B TROAP TRPM3 TRPS1 TRPV6 TSHZ2 TSPAN1 TSPAN17 TSPAN7 TTI2 TTYH3 TUBA1C TUBA3D TUFT1 TWIST2 TXNIP TYMP UBE2S UBE2T UBQLN4 UFC1 UGDH UNC5A UNC5B USP18 USP44 VANGL1 VAV3 VEGFA VEGFD VIT VSIG2 VSTM2L VTCN1 WDR62 WIF1 WNT7B WSCD1 ZBTB16 ZBTB18 ZC3H12D
